Paper: PMC11393423
Gene lists read by software from the paper's tables and supplementary files (Rummagene). Names were converted to human gene symbols, whatever the organism studied; row order is not kept.

Column: 41389_2024_535_MOESM1_ESM.docx-0-Gene
Genes (14): ALDH1L2, MTHFD1, GAPDH, NNT, ME3, GLUD1, PGD, DHFR2, ALDH1L1, GPX7, NADK, TXNRD2, NADK2, G6PD
